Source: Rummagene, which extracts columns of genes from supplementary tables. Genes are given as human symbols even where the study used another organism, and not in the table's order.

Genes (13): ANKK1 COMT DBH DDC DRD1 DRD2 DRD3 DRD4 DRD5 SLC18A1 SLC18A2 SLC6A3 TH
Column: BRB3-6-e00498.nxml--Gene; BRB3-6-e00498.nxml--Unnamed_0
Caption: The P‐values for the self‐contained gene‐set analyses are presented in Table **3**  P‐values for self‐contained tests of associations between dopamine gene‐set or individual dopamine genes and externalizing behaviorGroupnGene‐set analyses:Gene‐based analyses:COMTDBHDDCDRD1DRD2DRD3DRD4DRD5DATVMAT1VMAT2THDARPP‐32ANKK1

Genes (12): ANKK1 COMT DBH DDC DRD1 DRD2 DRD3 DRD4 SLC18A1 SLC18A2 SLC6A3 TH
Column: BRB3-6-e00498-s001.docx-1-Unnamed_2; BRB3-6-e00498-s001.docx-4-Unnamed_2; BRB3-6-e00498-s001.docx-5-Unnamed_2; BRB3-6-e00498-s001.docx-6-Unnamed_2
Caption: Appendix S1. Genotyping of DRD4 48 bp VNTR Appendix S2. Minor Allele Frequencies of genetic variants across groups. Appendix S3. Harsh parenting groupings measures: distribution of sum scores, and information on dichotomization. Appendix S4. Associations of individual genetic variants and harsh parenting paternal/maternal (comparison allele frequencies between groups with and without harsh parenting). Appendix S5. Manhattan plots. Appendix S6. Tables with p‐values for single SNP associations with externalizing behavior (TEST = ADD), from gene‐set analyses – corresponding to Manhattan plots ABC (For paternal/maternal). Appendix S7. Plots of test‐statistic distributions of the original data and the permutations of the self‐contained gene‐set analyses in JAG. Appendix S8. Tests of the interaction effect of SNP and harsh parenting (TEST = ADD X Harsh Parenting) for the total group (corresponding to Manhattan plots D). Appendix S9. Additional analyses: gene‐set analyses with educational level  Click here for additional data file

Paper: PMC4980469
